Gene lists read by software from the paper's tables and supplementary files (Rummagene). Names were converted to human gene symbols, whatever the organism studied; row order is not kept.

Genes (49): C1R, COL10A1, CNN1, C1QA, CNTN1, CDCA5, C1QC, CDH11, CD109, CAPS, CCDC80, CD14, CDC25B, CALU, CLCN3, CCL8, C1orf162, CNN3, CIRBP, CCL11, CBR4, CDH23, CLIP3, CCL2, CD96, BTBD8, POPDC1, COXFA4L3, CDK6, CAPN5, C1QB, GPR15LG, CD248, CAV1, BGN, CD163, BCKDHB, CNTN3, CEP290, CEP55, CLIC4, CEBPB, CARD11, CENPA, CD86, C5AR1, CALD1, CLCA4, BTBD16
Column: crc-24-0433_supplementary_table_1_suppst1.pdf-1-BCAT1

Genes (49): DEPDC7, CPVL, COL15A1, CYP2J2, CTSH, CTHRC1, CYP4F12, DEGS1, CYP3A5, CSF1R, COL6A3, COMT, CTSK, COL1A1, COL6A1, COL5A2, DACT1, COX4I1, CRTAC1, CXCL2, COL1A2, COL16A1, DENND2D, COMP, CYBRD1, COPZ2, CTSE, COL6A2, DCN, COL5A1, DGKA, DNAJA4, CYP1B1, CXXC1, CROT, COL8A1, CRYAB, DISP1, CORO1C, CTPS2, CXCL10, CRISPLD2, DIO2, COL12A1, CYP4B1, CPXM2, COL3A1, COLEC12, DECR1
Column: crc-24-0433_supplementary_table_1_suppst1.pdf-2-COL11A1

Genes (48): EXOC7, FBP1, EIF5A2, FAP, DPYSL3, DUSP14, DSE, FLNC, EFEMP1, EMILIN1, FAM3B, EDARADD, FN1, FOXA1, FBXO32, FBLN2, FNBP1L, FGFR3, DOCK11, EHD1, FCGR2A, DOCK2, FILIP1L, FAM3D, DSC2, EMP3, DNM2, FAAH, ENTPD3, FABP6, EMP1, DPYSL2, FAM20C, FBXW4, ELOVL4, FLNA, SACK1D, EDNRA, FKBP5, FBN1, FMNL2, FLOT2, FCER1G, ERBB3, ELOVL5, FEN1, FHIT, FNDC1
Column: crc-24-0433_supplementary_table_1_suppst1.pdf-3-DNM1

Genes (49): GPNMB, GAS6, FSTL1, HSD17B2, IGBP1, ID1, GLI2, IFITM2, GNPDA1, ID4, GFPT2, HCK, HSD17B6, GEMIN8, HS3ST1, HOXB6, GREM1, HERC5, GNB4, GEM, GLT8D2, HHAT, IL32, HMGCS2, GLIPR1, GGT6, GPX2, GOLT1A, FXYD6, FPR1, GPC6, ID3, ID2, IKZF2, ILDR1, GYPC, GPR68, GFOD1, GAS1, HAPLN3, HAS3, HOXB5, GATA2, IFT140, HS3ST3A1, HARS2, HAS2, HAVCR2, GPRC5C
Column: crc-24-0433_supplementary_table_1_suppst1.pdf-4-FOXQ1

Genes (49): LMCD1, MAML3, KATNAL1, LCOR, MAFB, KCNQ1, MAP3K5, KCNJ8, MFAP3L, KDELR3, MGST2, MMD, MMEL1, MSRB3, INA, LOX, ME1, MFGE8, MAOA, ITGA11, MPP1, MFAP5, LRIG1, ITFG2, MME, MNDA, LATS2, LUM, IRAG2, MELK, LAMA4, LNX1, MOXD1, ISLR, ITGA5, MCCC1, MSC, MSN, MAP7, MRAS, LIX1L, MAGI1, ING4, MS4A6A, LGALS1, KLHL5, LY96, LRBA, MMP11
Column: crc-24-0433_supplementary_table_1_suppst1.pdf-5-IMPA2

Genes (49): PACRG, MT1X, NT5DC3, PDLIM3, ORMDL3, NSUN6, NPAS2, MT1G, PAPSS2, MT1E, OSBPL2, PGM2L1, MYADM, MYO6, HEMK2, PCSK5, PALLD, OLR1, MYL9, NADSYN1, NNMT, PDGFC, MT2A, MYO5A, MZF1, NEXN, NPC1, PDGFRB, PARVB, NRM, OSR2, PATZ1, OLFML2B, MTHFD2, MYLK, PAQR8, NUPR1, P2RY6, OFD1, PGAP1, NEK6, PCBD1, NEDD4L, OSMR, NFIL3, PDE10A, NOD2, PDPN, NSUN4
Column: crc-24-0433_supplementary_table_1_suppst1.pdf-6-MSX2

Genes (49): PTMS, RAB23, PHF19, POF1B, RGS4, PMP22, PLAU, PRKCD, PRDM1, PLCD3, PLEKHA6, PTGIS, RGS1, PPFIBP2, RAB11A, PLEKHH1, PLEKHA7, RARRES2, PLA2G7, PIK3C2B, RGS2, PPP1R3C, RAB15, PTK6, PROM2, RNASE6, RGS10, PLXNB1, PLEKHA4, PLS3, RCN3, PIGZ, RNASEL, PRICKLE1, POSTN, PPARG, RBP1, PRRX1, PLA2G2F, RAB3IL1, RAI1, RAP1GAP, PLEKHH3, PLEK, PTGS1, PLAUR, PIK3AP1, RAPGEFL1, PTPRU
Column: crc-24-0433_supplementary_table_1_suppst1.pdf-7-PGPEP1

Genes (49): SCAP, SLC41A2, ST3GAL1, SLC2A3, SNX10, SRGN, SLC39A14, SACS, SORL1, SGCE, SEMA3A, SOCS3, SPRED2, SIRPA, ROR2, SNCG, SGPP1, SEMA6A, SLC23A2, SSH3, SFRP2, SERPINF1, SLC24A1, SFRP4, SLC22A5, SPHK1, S100A10, SLC14A1, SLTM, SERPINE2, SPON2, SH2D4A, SLC29A3, SMAD6, SLC9A1, SOD2, RNF44, SLFN11, SH3YL1, SMAD3, SLC16A10, SLC7A7, RXRA, SALL4, S100A8, SPOCD1, SPATA20, SLITRK6, SLC43A3
Column: crc-24-0433_supplementary_table_1_suppst1.pdf-8-RNF128

Genes (49): TYROBP, TUBB6, TRIM2, TWIST1, TXNRD1, SULF1, TRERF1, TNFRSF12A, THY1, TPM1, TIMP2, TPST1, TGM2, TSEN2, THBS1, TAGLN, TMEM63A, THBS2, STOM, TGFBI, TXNIP, TMC7, TPM2, SYT17, TRAK1, TSPAN31, TMEM51, TESC, TNFAIP6, STAT6, TBX3, UCHL1, TNC, TMEM45A, STX2, TEAD4, ST3GAL5, TEAD2, TMEM154, SYT11, SUOX, VASN, TNFRSF21, USP4, SULF2, TCF4, TMEM158, TGFB3, TSPAN14
Column: crc-24-0433_supplementary_table_1_suppst1.pdf-9-ST3GAL4

Genes (17): WDR6, ZNF561, ZNF446, VIPR1, ZNF626, ZNF562, VSIG4, ZNF320, ZNF559, VIM, ZNF792, ZNF211, PTGR3, ZNF564, ZNF552, ZMYND8, ZSCAN16
Column: crc-24-0433_supplementary_table_1_suppst1.pdf-10-VCAN

Genes (52): VTA1, GK5, PRSS35, CD47, FRMPD3, CLASP2, SPON1, TYMP, RRBP1, KRT4, AJM1, WNT10A, HDAC8, BHLHE41, MMP13, JPH3, ADAMTS1, ZNF544, KRT7, SPATA31D3, GRIN1, SPEF2, PHTF2, AFG3L2, IPO5, FKBP15, CPPED1, S100A16, SPATA31A7, FZR1, GOLGA8J, HYI, KCNC3, BLOC1S6, SLC2A8, SOD2, LACTB2, DSC1, TRAPPC9, WASF1, TAF3, MSN, SPDYE16, SPATA31F1, FBN2, FRS3, TXNDC5, CTSZ, TSLIG3A, GIGYF2, MYDGF, TDRD15
Column: crc-24-0433_supplementary_table_2_suppst2.pdf-0-Unnamed_1

Genes (60): OSBPL2, ZNF749, PRPF38B, EIF2S3, RTEL1, HELZ2, CKAP4, FNDC3A, WAPL, TMCC2, ZNF10, SBDS, RTN3, CLC, MCMDC2, GLUL, CREBBP, CDC45, HIVEP1, BAALC, CFAP46, PSAT1, TPCN2, TMEM70, RITA1, RARRES1, RNF19B, ZFP37, CACNA1I, SSH3, GNAS, BLTP3A, LRPAP1, CLIC4, PLD4, S100A9, ZNF425, RUFY4, CROCC2, TBC1D28, OXCT1, ZMAT3, GATB, RAB3GAP1, BEST1, ARHGAP17, ANXA3, ACTR5, RNF217, NASP, MYOT, TUBA1A, DNAJB11, DDX42, SNCAIP, BECN2, TARDBP, EMC2, PPIH, CKAP2
Column: crc-24-0433_supplementary_table_2_suppst2.pdf-1-PRPF39

Genes (60): FIG4, TRANK1, OSBPL6, LONP1, PLIN1, CHPF2, PIK3C2B, NHERF1, SRP68, PRDX4, PATL1, S100A8, PLXNA1, TRIM55, MAK, SLC12A5, IRAK1, RPL35, FN1, GSTM4, GLIPR2, HSP90B1, FBXO46, MAGT1, IFI30, TTC14, FCHSD1, EIF2B1, TINAGL1, HPGD, DENND4B, SUPT20H, VAMP8, BBS9, DEFA1, PNLIPRP3, ZNF70, GMPS, HRH4, SLC4A10, COPS5, MBD1, EPHX1, COPB1, RPS28, CNNM3, MANF, MYO9A, WDR89, DNAJB1, PRRC2C, TFAM, IQCJ, CARMIL2, PDIA5, MDP1, TTC16, ACAA2, BRD9, CDYL
Column: crc-24-0433_supplementary_table_2_suppst2.pdf-2-PCDHA5

Genes (60): TGFBI, CAPN6, MBP, NOTCH1, AGGF1, ALDH2, ZBED8L, COL22A1, GPNMB, SEPTIN10, RIMBP2, SIGLEC16, DELE1, PIWIL1, PPP1R1C, KRT19, HSFY1, MSC, DCST1, TSTD2, RAB18, SQOR, PRKACG, CERKL, CDK10, BTAF1, RAB34, SYPL1, LUC7L3, HSPA1L, ELOVL7, MPST, RPL38, ABLIM1, IDH3B, ZNF735, EVI2A, QPCTL, NCK1, AP3B1, SRBD1, IFNL4, CHMP2A, PRMT2IP, RGPD2, TMEM230, UBA5, ZNF90, NKTR, MMP1, MACROH2A2, CALU, MAEA, SCO1, PARP1, MYH15, LENG8, H2AC21, NPC2, ISG15
Column: crc-24-0433_supplementary_table_2_suppst2.pdf-3-RAC2

Genes (60): KIF26A, FBXO24, MTRR, GBP1, DUSP23, ZNF638, ZNF407, LETMD1, PRRT2, NDE1, ERG28, HYOU1, RELB, TRIM9, GMPPB, MYH8, SLC38A10, CARD6, GGH, SCAMP3, UNC5C, PSMD9, ATRX, SRP9, FOXR1, COL9A1, DIAPH3, UNC45B, TBX2, SMC6, DENND3, MVB12A, SAMD11, SYMPK, KRT79, ATXN1L, KCNG2, TTC29, KCND3, VWA3A, PARK7, HMGB2, NAIF1, OCIAD2, DROSHA, SND1, MTHFR, KIF7, PER2, SERPINB1, DNAJC10, CAPN1, LCP1, PKP2, ZNF250, MAP3K19, SEPSECS, TWF2, HSPA5, TGS1
Column: crc-24-0433_supplementary_table_2_suppst2.pdf-4-HMGCR

Genes (59): GNB1, PRXL2A, MYBBP1A, SEC24C, GPR22, KCNC2, MT-ATP6, MNAT1, SNRNP70, HIVEP3, KRT6A, CTNND1, PPIL2, ZNF646, MYO6, SEPTIN7, YLPM1, KRT16, PPFIA1, TUBGCP6, KCTD18, PSMC4, EBP, PPP1R12A, PDPK1, LDHB, CSDC2, TAPBP, VPS35, MRPS35, PDCD4, LRIT2, PKM, HSCB, TMED9, NOL7, PI16, ESR2, SLC2A13, FASTKD5, MPO, SMC1A, GPX2, FOXO1, CCDC136, AKR1B10, STX3, FBP1, SCN2A, AARS1, ZNF831, BUB1B, ECM1, EPHA4, GSTP1, KIAA2012, PCED1B, TOP1, NQO1
Column: crc-24-0433_supplementary_table_2_suppst2.pdf-5-PTMS

Genes (59): TESC, MMEL1, ACSL4, H1-10, ALOX5AP, IVL, OXGR1, SLC51B, SPCS2, TRIM60, PIR, PHF8, PPP4R4, TAP2, IFIT2, MGST2, PCNA, UGP2, FANCE, ADIRF, TRAP1, LINGO2, DIAPH2, GAS2L1, PCDHA10, DOCK7, DENND2A, WDR5, S100A6, TRIM37, NUP205, PRUNE2, SAMHD1, FIGNL1, IFT81, DHRS2, VAPA, PARP15, HCN4, CHCHD6, HEATR5A, ENO3, PCYT1B, MEX3D, TRIM16, PPP2R3A, MGAT5, CALD1, IL10RB, YIF1A, ZBTB4, BLM, KRT15, CALHM4, PRAMEF26, TBCA, TNC, SAMD9, HMOX1
Column: crc-24-0433_supplementary_table_2_suppst2.pdf-6-KIAA0513

Genes (59): YWHAH, UBOX5, MUC1, PRKACA, SON, VIRMA, TLN2, AHR, RPS6KL1, ITPR3, LTBP4, TEX54, CDV3, PYM1, NCAPD2, ORC2, ATP5MF, USP51, RPA1, LAMP1, EEF1G, BTBD7, GIPC1, ALDH1A3, CENPO, HEBP2, VAT1L, CPZ, PRR14L, DNMT1, SYNE1, ATXN7L1, NME2, NSG2, SLIT1, CDK7, AP1M2, TLN1, DGLUCY, ADAR, WIPF1, ZNF879, COPA, FAM221A, CCDC120, SDC1, PPA1, ZNFX1, OR51E2, C4orf54, SAR1A, PPP1R21, SYNCRIP, ALDH1A1, TM4SF20, EIF4G1, NGRN, FXR1, TXNRD1
Column: crc-24-0433_supplementary_table_2_suppst2.pdf-7-KRT3

Genes (59): SNAI2, ZNF165, ANXA10, NT5C1B, C10orf143, TSPAN10, SCAF11, SELENBP1, LMO7, TMC5, CYP4F12, NOL4L, C4orf50, TNIK, RPS21, NAA25, S100P, AKR1C3, RORC, COPG1, GAS7, PLCG2, LRP5, AKAP17A, PMFBP1, ABCC8, ARHGAP21, S100A14, TOM1, IMPDH2, ANXA11, CHCHD3, NAMPT, ADD1, PPP6R1, EHD4, CABLES1, MCM9, SNX3, TRAM1, MBNL1, UNC13D, FAAH, GRHPR, ZNF439, ARHGAP31, DACT3, HIRIP3, ACOT13, SIN3A, GXYLT1, DIDO1, ELL, JMY, DGKK, HSPB1, NDEL1, USP9X, MT1H
Column: crc-24-0433_supplementary_table_2_suppst2.pdf-8-CYP11B1

Genes (60): MYH2, SQSTM1, CISD1, SLC9A3, RALA, MAEL, GMPPA, TSLIG3B, CIP2A, PPP2R2A, LSM4, GBA1, PREP, CARHSP1, NAV1, TMT1A, MYO5C, FABP4, ABCC1, PLA2G2F, MTERF3, ELOC, DNAH14, SRP14, MBOAT7, AKAP6, ATP2A3, SMARCAD1, DYNC1I2, KMT2A, CTSA, AKR1C1, ESYT3, HNMT, PAK3, DGKG, SEPTIN8, PYGL, NCOR1, ATIC, HSD17B2, GSTM1, DBNL, KCP, EPPK1, DOT1L, PEX11B, SLC5A3, DCTN1, GAPDH, DGCR8, DLG1, CAST, EQTN, PDAP1, SAMD9L, EML2, NSUN2, BANF1, LGMN
Column: crc-24-0433_supplementary_table_2_suppst2.pdf-9-CCDC138

Genes (60): HNRNPM, HNRNPA3, ECSIT, PURA, TYK2, CCT2, MUC19, ACTR3, CCKAR, BCAM, FBP2, YWHAB, HNRNPL, HMGCS2, TUT7, NYNRIN, DNAJC13, ASAH1, RPH3A, ARPC3, SNCG, PADI3, EP300, NOC4L, ILF2, CAP1, HSD17B1, ITSN2, CAPZA1, PPP2R2C, AIRE, SSB, CRYZ, ENO1, DENND1B, XRCC5, HNRNPH1, EVPL, EGFR, CIMAP1C, TBC1D3K, HP1BP3, INTS13, MYH14, SLC14A1, MACROH2A1, SLCO1B1, KCNQ4, NOC3L, BRWD1, PLCH1, UPK3BL2, ADH5, MTCL1, ALDH1L1, PXDN, SRSF7, RPLP1, CCAR2, PFKL
Column: crc-24-0433_supplementary_table_2_suppst2.pdf-10-VPS26A

Genes (60): RHOG, EPX, HSD17B12, GNS, OCIAD1, PAK2, LGALS1, SUB1, VCAN, TUBB3, RBM39, LCN2, EEF1D, PPM1G, NME1, DEK, TUBB2A, GFPT1, LIMS1, SRP72, CAD, MYO1D, TMEM33, STAM2, NMT1, PTMA, RPL30, FKBP10, GRB2, ATL3, BLVRA, ANXA1, SHMT2, TMED10, IARS1, PDIA4, GM2A, CRABP2, QSOX1, SLC25A13, CDK5RAP3, YARS1, HMGCS1, PTPN6, FKBP2, SSRP1, GOLGA2, P4HB, MYH10, BZW2, WARS1, DNAJA1, EHD1, PPM1H, TGM2, LBR, CTSS, KRT14, CD44, ELANE
Column: crc-24-0433_supplementary_table_2_suppst2.pdf-11-DIPK1A

Genes (60): BCLAF1, SNRPB2, LAMC2, OGDHL, RPS20, SEC23A, ACLY, HMGCL, LMAN2, TNXB, EFTUD2, MTA2, RIMBP3, NOS2, CORO1C, NDUFAB1, ITGA5, USP7, AKAP12, RAD23B, ACTBL2, HPRT1, TCEA1, SLC25A1, COL7A1, PRG3, SCP2, SAR1B, CALML3, SCARF1, S100A7, TNS2, IKBIP, RPL8, RAB35, STT3A, HDGFL2, SERPINB3, HTRA2, CORO1A, AP2S1, PALLD, SEC61A1, UBE2M, PCMT1, COPB2, SHROOM2, ABHD12, ZMPSTE24, ARCN1, BSN, DIABLO, TCOF1, PIK3CD, SACK1H, STMN1, MYL6, ELMOD2, COTL1, IFIT1
Column: crc-24-0433_supplementary_table_2_suppst2.pdf-12-SERPINB13

Genes (41): UBR4, RBM26, CEMIP2, TNFRSF6B, HDHD5, PRKACB, CCDC144A, CHMP2B, RAB32, BIN1, MPRIP, ZFC3H1, MYCBP2, MYT1L, AP1G1, PRPS1L1, ADAT3, MAGEB10, MANSC1, WDSUB1, RELA, GPAT2, DNAAF10, GNA11, EBF2, E2F6, SEC62, ADSL, SRM, CCN1, RBM12, PRPF40A, EPHX2, TMF1, TOMM7, ERMAP, MYO7B, NUDCD1, CKAP5, JAKMIP3, MYO1A
Column: crc-24-0433_supplementary_table_2_suppst2.pdf-13-RTN1

Paper: PMC12134865
